Paper: PMC9205050
Gene lists read by software from the paper's tables and supplementary files (Rummagene). Names were converted to human gene symbols, whatever the organism studied; row order is not kept.

Column: 40364_2022_Article_389.nxml--Official_symbol
Caption: samples compared to normal tissue samples. We identified 10 miR-1248 validated target genes (Table **3**)  Overview of the 10 miR-1248 validated target genes included in the TSGene 2.0 databaseANAPC1CDKN1AFRKHIVEP3MTAPNOTCH2PRKCBSH2B3SPOPVHL
Genes (10): FRK, HIVEP3, PRKCB, SH2B3, NOTCH2, SPOP, VHL, CDKN1A, MTAP, ANAPC1
